Paper: PMC8024269
Gene lists read by software from the paper's tables and supplementary files (Rummagene). Names were converted to human gene symbols, whatever the organism studied; row order is not kept.

Column: 41598_2021_87283_MOESM2_ESM.docx-0-HMOX1
Caption: SensiFAST SYBR mix (Bioline, London, UK) using the primer sequences listed in Supplementary Table **S1**  Supplementary Information 2
Genes (9): ME1, GCLM, CYP4F2, AKR1C3, GLA, CYP4F3, GPAT3, AKR1B10, GCLC

Column: 41598_2021_87283_MOESM2_ESM.docx-1-HCT116; 41598_2021_87283_MOESM2_ESM.docx-1-HCT116_4
Caption: SensiFAST SYBR mix (Bioline, London, UK) using the primer sequences listed in Supplementary Table **S1**  Supplementary Information 2
Genes (18): GCLC, B4GALNT1, P4HA1, HMOX1, GPAT3, UGDH, G6PD, ALAS1, AKR1B10, ME1, CYP4F3, CYP4F2, HPD, AKR1C3, TUSC3, GLA, ALDH3A2, GCLM

Column: 41598_2021_87283_MOESM2_ESM.docx-1-HCT116_1
Caption: SensiFAST SYBR mix (Bioline, London, UK) using the primer sequences listed in Supplementary Table **S1**  Supplementary Information 2
Genes (23): GPAT3, GCLM, SQLE, FDFT1, MVD, HSD17B7, AKR1B10, CYP4F2, LPIN1, ACAT2, MSMO1, DHCR7, HMGCR, CYP4F3, ME1, ACSS2, ALDOC, AKR1C3, HMOX1, GCLC, P4HA1, IDI1, GLA

Column: 41598_2021_87283_MOESM2_ESM.docx-1-HCT116_2
Caption: SensiFAST SYBR mix (Bioline, London, UK) using the primer sequences listed in Supplementary Table **S1**  Supplementary Information 2
Genes (23): ASNS, MMAB, LIPG, FECH, CHAC1, DHCR24, ALAS1, ALDH3A2, LPIN1, G6PD, SC5D, PGD, UGDH, MVK, B4GALNT1, TUSC3, BLVRB, HSD17B12, ITPKC, HPD, CYP51A1, PNPLA3, FDPS

Column: 41598_2021_87283_MOESM2_ESM.docx-1-HCT116_3
Caption: SensiFAST SYBR mix (Bioline, London, UK) using the primer sequences listed in Supplementary Table **S1**  Supplementary Information 2
Genes (21): CHPF2, PCYT2, EBP, AGPAT4, PHYKPL, OGDH, SGMS2, P4HA2, MGAT5, IDS, TKT, ELOVL6, FASN, NDUFA10, GFPT1, RDH11, GDA, ACSL4, GBE1, TM7SF2, NSDHL

Column: 41598_2021_87283_MOESM2_ESM.docx-1-HT29; 41598_2021_87283_MOESM2_ESM.docx-1-HT29_4
Caption: SensiFAST SYBR mix (Bioline, London, UK) using the primer sequences listed in Supplementary Table **S1**  Supplementary Information 2
Genes (20): NAMPT, HGD, PGD, GLA, LAMA3, IDS, GCLC, UGDH, GCLM, AKR1B10, GPAT3, HKDC1, CBR3, ALDH3A1, GBE1, HMOX1, CYP4F3, ME1, AKR1C3, CYP4F2

Column: 41598_2021_87283_MOESM2_ESM.docx-1-HT29_1
Caption: SensiFAST SYBR mix (Bioline, London, UK) using the primer sequences listed in Supplementary Table **S1**  Supplementary Information 2
Genes (20): CYP4F2, NT5E, PGD, GPAT3, AKR1B10, ME1, ACSS2, GCLM, LAMA3, LPIN1, HGD, DHRS9, ALDH3A1, AKR1C3, HMOX1, HKDC1, GCLC, IDS, CYP4F3, CBR3

Column: 41598_2021_87283_MOESM2_ESM.docx-1-HT29_2
Caption: SensiFAST SYBR mix (Bioline, London, UK) using the primer sequences listed in Supplementary Table **S1**  Supplementary Information 2
Genes (20): FECH, ALDOC, GCNT2, PLPP3, TBXAS1, UGDH, AGPAT4, CBR1, SAT1, GLA, P4HA1, G6PD, PFKP, MSMO1, ST3GAL1, ELOVL1, NAMPT, GBE1, CDA, RIMKLA

Column: 41598_2021_87283_MOESM2_ESM.docx-1-HT29_3
Caption: SensiFAST SYBR mix (Bioline, London, UK) using the primer sequences listed in Supplementary Table **S1**  Supplementary Information 2
Genes (14): GALNT5, PCYT1A, CHST8, GALNT8, ITPKC, HPD, CYP24A1, UPP1, ST6GALNAC3, RDH10, SYNJ2, INPP1, B4GALT6, ACSL1
